Gene lists read by software from the paper's tables and supplementary files (Rummagene). Names were converted to human gene symbols, whatever the organism studied; row order is not kept.

Genes (121): AIF1 HS6ST2 APOM HLA-DRA ZNF75D ITGB1BP2 RAB33A ADGRG2 SYNGAP1 BRD2 TRIM26 CETN2 POF1B CHM NAA10 ATP1B4 RP2 IL13RA2 BAG6 SMS HEPH SYAP1 TNF S100G ATP6V1G2 CSF2RA NUDT10 MCTS1 IDS GPKOW FGF16 AGER DYNLT3 SRPX RGL2 HLA-E DXO MUCL3 CDSN C1GALT1C1 IRAK1 IL3RA F9 HSPA1A IKBKG XPNPEP2 CHRDL1 RNF5 FMR1 CDKL5 SLITRK2 TRIM40 RPGR AIFM1 TBL1X LTA H2AP C2 DDR1 IL2RG AMOT L1CAM SLC44A4 LAMP2 DDX53 ENOX2 SYTL4 WAS ATP6AP2 MORF4L2 CD40LG VEGFD PFDN6 TAP1 TSPAN7 MAGED1 MAGEA3 GLA ARMCX2 SKIC2 OGT CFB CD99L2 BGN FKBPL IGBP1 WDR46 ATG4A TIMP1 TNXB GAGE2A MPIG6B OPHN1 EDA2R XIAP SH2D1A RAB39B HLA-A PQBP1 EIF1AX DMD FRMD7 ARAF OFD1 CFP ITM2A PLXNB3 DIPK2B BEX3 GPR101 SAT1 LTB TIMM8A VSIG4 ACE2 HDAC8 MOG IL13RA1 XG SERPINA7 CD99
Column: mmc1.docx-0-Protein

Genes (183): APOH CLMP C8B PROK1 RNASE4 CFHR4 KIAA0319 AOC3 VNN1 CCL17 FN1 RNASE10 S100P DPP7 F11 IDO1 PRSS53 NID2 IL12B SCARA5 TMPRSS5 CFHR5 ITPA HDGF HBZ PSMD9 NCAM1 RGMA CNTN5 GRP ENTPD6 LPA SERPINA11 CELSR2 NRCAM BST1 KIR3DL1 CD300LF CFHR2 PDGFRB BTD SAT2 TFPI CRYM CGREF1 F13B TF TGFBI ADAMTSL5 NFASC PINLYP ACP6 VSIG10L CDA ADAM8 DLK1 B4GALT1 TPK1 RNASE1 PCSK7 KLK4 HSBP1 PER3 SCN4B IGF2R GALNT10 PLA2G15 GAS6 KHK PECR PI16 ANGPTL4 CYB5R2 ACVRL1 NT5E REG3G VEGFA NUCB2 BPIFB1 EPPK1 STAB2 FGFR4 LECT2 LILRB5 HGFAC SERPINE2 ENDOU FCER2 PTGR1 ITGA2 THOP1 TNFSF13 NAAA CTSD ADAM15 CEACAM1 CST3 INHBB SIGLEC9 RET GIPC3 CD276 PRELP LYPD3 ANGPTL3 VWC2 MFGE8 NCAM2 CD302 ISLR2 SUSD2 LILRA5 VSTM1 GRIK2 PGLYRP1 TEK IGFBPL1 GSTT2B CD300E AFAP1 GALNT3 MEP1B MDGA1 TGOLN2 PPCDC GSTM4 DPEP2 CLGN IL17D PGLYRP2 CD4 CLEC4M RIGI LILRB2 PLTP MIA GSTA1 NRP1 CRISP2 ASAH2 SPARCL1 CLSTN2 PENK NCR3LG1 FUT8 HAVCR1 CCS MLN CD200R1 SSC5D TIMP4 LILRA3 MSR1 ARSB UMOD NPTXR AGT ANGPTL1 SMOC2 MTHFSD DRAXIN MEGF9 ARHGEF5 WFIKKN1 IL1R2 INHBC PCSK9 IFNGR2 CLPS APOC1 ECM1 PON2 APOE GDF15 SIRPB1 IL1RN GASK1A TLR3 IL2RA GSTA3 LILRB1 TYRO3 MMP12
Column: mmc1.docx-1-Protein; mmc1.docx-2-Protein

Genes (29): APOE GSTA1 PECR HGFAC GSTA3 LILRB2 PCSK7 LILRA3 CGREF1 CELSR2 PLTP GIPC3 GSTM4 ADAMTSL5 THOP1 PCSK9 APOC1 ANGPTL3 LILRA5 LPA TLR3 LILRB5 KHK EPPK1 TNFSF13 PLA2G15 DPEP2 ANGPTL4 GAS6
Column: mmc1.docx-3-Protein; mmc1.docx-13-Protein

Genes (28): PCSK7 APOC1 KHK LILRA3 LILRB2 CELSR2 PLA2G15 TNFSF13 APOE GSTA1 GAS6 GSTA3 HGFAC ANGPTL4 LILRA5 GSTM4 LILRB5 PECR PLTP THOP1 DPEP2 GIPC3 CGREF1 LPA ANGPTL3 TLR3 EPPK1 PCSK9
Column: mmc1.docx-4-Protein

Genes (27): GSTA3 KHK GAS6 EPPK1 PCSK9 GSTM4 PLA2G15 LPA LILRB5 THOP1 LILRA3 DPEP2 LILRA5 APOC1 TLR3 APOE PCSK7 CGREF1 PLTP TNFSF13 LILRB2 ANGPTL3 GSTA1 CELSR2 HGFAC PECR ANGPTL4
Column: mmc1.docx-5-Protein

Genes (28): PCSK9 ANGPTL4 KHK LILRA5 LILRB5 ANGPTL3 GSTA3 PCSK7 GSTA1 HGFAC PLTP THOP1 DPEP2 PLA2G15 APOC1 APOE PECR TLR3 EPPK1 CELSR2 CGREF1 GIPC3 LILRB2 LPA GAS6 LILRA3 TNFSF13 ADAMTSL5
Column: mmc1.docx-6-Protein

Genes (14): APOE PECR GSTA1 GIPC3 HGFAC ANGPTL3 PLA2G15 GAS6 LPA GSTA3 EPPK1 CELSR2 PLTP PCSK9
Column: mmc1.docx-15-Protein

Paper: PMC12271078
